Source: Rummagene, which extracts columns of genes from supplementary tables. Genes are given as human symbols even where the study used another organism, and not in the table's order.

Genes (7): AKT1, CDH1, KMT2C, PIK3CA, RALGDS, RRM1, TIMP3
Column: mmr-24-04-12357.nxml--A_Case_1
Caption: Table SIII and the genes submitted for verification by allele-specific PCR are presented in **Table VII**  Mutation of interest detected by comprehensive cancer panelGenePIK3CARALGDSRRM1AKT1CDH1B, Case 2KMT2CTIMP3

Paper: PMC8383046
